Paper: PMC2638020
Gene lists read by software from the paper's tables and supplementary files (Rummagene). Names were converted to human gene symbols, whatever the organism studied; row order is not kept.

Column: mmc2.xls-Sheet1-Supplemental_Data_Experimental_methods
Caption: Document S2. Experimental Methods
Genes (30): PTPN1 PTPN11 PTPN12 PTPN14 PTPN18 PTPN2 PTPN21 PTPN22 PTPN23 PTPN3 PTPN4 PTPN5 PTPN6 PTPN7 PTPN9 PTPRA PTPRB PTPRC PTPRE PTPRG PTPRJ PTPRK PTPRM PTPRN PTPRN2 PTPRO PTPRR PTPRS PTPRT PTPRZ1
